Paper: PMC11342880
Gene lists read by software from the paper's tables and supplementary files (Rummagene). Names were converted to human gene symbols, whatever the organism studied; row order is not kept.

Column: mmc1.docx-1-Gene; mmc3.docx-0-Gene
Genes (8): ACTB, AR, FBXO32, HK2, LPL, SCD, SERPINE1, TRIM63
